Paper: PMC7324646
Source: Rummagene, which extracts columns of genes from supplementary tables. Genes are given as human symbols even where the study used another organism, and not in the table's order.

Column: Table_4.XLSX-Sheet1-Supplementary_Table_S4
Caption: a premature stop codon, whereas two protein coding transcripts are protected through NMD pathway (**Supplementary Table S4**)  Effect of stopgain and frameshift variants (germline and somatic) on transcripts  Click here for additional data file
Genes (6): KIT, NPM1, EZH2, SRSF2, RAD21, WT1

Column: Table_3.XLSX-Sheet1-Supplementary_Table_S3
Caption: including 13 non-synonymous SNVs, a stop-gain SNV, a splice-site SNV, and 3 frameshift insertions (**Supplementary Table S3**)  Germline Mutations in AML  Click here for additional data file
Genes (15): KIT, WT1, CUX1, EZH2, BCORL1, NPM1, TP53, PHF6, BCOR, ASXL1, TET2, DNMT3A, GATA2, KRAS, FLT3

Column: Table_2.XLSX-Sheet1-Supplementary_Table_S2
Caption: SNV, 7 intronic SNVs, 2 non-frameshift insertions, and 1 non-frameshift deletion (Figure 2 and **Supplementary Table S2**)  SOMATIC Mutations  Click here for additional data file
Genes (23): SRSF2, NRAS, DNMT3A, TP53, RUNX1, CBLC, NOTCH1, EZH2, RAD21, STAG2, PHF6, SRP19, CBL, FLT3, CDKN2A, ZRSR2, CSF3R, KMT2A, BCORL1, BCOR, FBXW7, CUX1, KIT
